Paper: PMC9245058 (part 1 of 2)
Source: Rummagene, which extracts columns of genes from supplementary tables. Genes are given as human symbols even where the study used another organism, and not in the table's order.

Column: mmc4.xlsx-Sheet1-Gene_names
Caption: included in these analyses. The proteins in each quality marker panel are listed in **Table S3**  Table S3. Quality marker panels
Genes (83): DSP HBE1 BCHE ITGB3 TPM4 EPB41 ANK1 HBD CAT GAPDH LTF ALAD PGK1 GSN GP1BA PRDX6 WDR1 PPBP GP5 GPLD1 TAGLN2 TUBB4B PRDX2 CFL1 CLU HBB ITGA2B HSPA8 SOD1 PLEK FLNA FERMT3 THBS1 PFN1 CST3 SERPINC1 F2 MMRN1 MYL6 SPTA1 ATRN MYH9 YWHAZ SERPINA5 BLVRB TUBA1B HSPG2 TLN1 SPTB ALDOA KNG1 MAN1A1 SLC4A1 PARVB SELENBP1 FGG TPI1 F11 BPGM APOC3 VCL FGA C1RL ACTN1 ACTB TUBB1 LDHB RAP1B ECM1 CDH5 TMSB4X HBA1 CA2 CAVIN2 MASP1 NIF3L1 CA1 TENM4 F13A1 PROC FGB PNP PKM

Column: mmc5.xlsx-HBS_ANCOVA_PD-Gene_Names; mmc3.xlsx-HBS_25_percentile-PG_Genes
Caption: controls in the HBS and one (PRCP) in the LCC cohort (Figure 3A and **Table S4**)  Table S4. ANCOVA and t-test statistics
Genes (1373): CSPG4 HSPA5 ART3 CKB B4GALNT1 SEMA6D CNTN5 VIP GLOD4 CLMP COL5A1 PCSK1 MAN2B2 COL1A1 SLC3A2 COTL1 AQP4 CD109 KRT7 DKK3 GOLIM4 ROBO1 PMM2 LMAN2 LRP8 SGCE TCN2 ORM2 SFXN3 KITLG NUTF2 LAMC1 ESD RELN MAN1C1 HNRNPK FN1 CST3 SYT11 PREP PLTP MOG CDH11 CLU OSCAR CP CTSB SCUBE2 BID MAN2B1 NME3 TMEM132C MATN2 CTSF LAMP2 BNC2 PPIB OLFML2A PRL PCSK1N TMSB4X TMEM132A XK ACP2 BSG SLC39A10 AJAP1 CLN5 SERPINA5 ADAM15 ECM2 PZP NUCB2 HSP90AB1 SLC38A10 NECTIN3 SDF4 HLA-DRA APP PCDHGC5 JAML EPHA4 LBP GOT2 NXPH3 PLOD3 GALNT15 FGFR1 CA14 AFM IL6ST FAM3A OGN APOC1 CCDC97 HRG SEZ6L2 CNTN3 TNXB CDH2 CUTA NICOL1 CDH15 PLEKHB1 STPG4 LOC102723407 ERN1 PRAP1 KIAA0319L AXL PARP2 APMAP BDNF TRHDE SELENOS F13B FAM3C MBP GALNS B2M ST8SIA5 KRT14 GM2A SERPINA3 CLIC4 RNASET2 SSC5D CNTN1 HLA-A HPR PRKCSH C6 ANXA5 TENM4 HK1 CHCT1 TGFB1 MGAT2 ZNF844 LOX SEZ6 APOA1 GOT1 KLKB1 PTPRT WWC2 EPDR1 OPCML CRP CILP SIGLEC14 GALNT17 PRDX6 CPLX2 SNCB FKBP1A MT3 LRPPRC GSS PLBD2 CPM CFAP44 LAP3 CDH1 EXTL2 CPB2 ST3GAL6 RIDA CLSTN3 GBA1 ARHGDIB C4BPA FGG IGF2 SPARCL1 KLK11 CYP27C1 DCN PCDH1 PRKDC KREMEN1 UNC5D CHGA TMEM132E SEZ6L HS6ST3 GPR180 PITHD1 COL1A2 CCDC126 TJP3 PCSK9 SIAE PON1 FRRS1L EXT1 RGMA HBA1 HS6ST1 PCDHAC2 MFAP4 IGLL1 SPON1 CPN2 ALDH1A1 HADH RTBDN CARTPT MDGA1 HLA-DRB1 B4GALT3 SAA4 PTPRU CA11 PVR ADGRB1 CDH9 TAGLN ARSA PDGFA CHST10 ST6GAL2 SERPINA4 HPX CADM3 SLITRK3 PTGDS PRSS1 CD99 GOLM1 TIMP2 MEGF8 CA1 MSTN HTRA1 PRRT1 FAM20C PLG HEXA DDB1 TBCA YTHDC2 HLA-B NOTCH3 SOD1 TKT PTPRS PLA2G7 YWHAE TMEM130 CHI3L2 SLC5A5 LIPA MCM3 WFDC1 CFHR2 LAYN LGALS1 LYVE1 TMEM198 CSF1R PTPRC XYLT1 SELENOF C1RL B3GNT8 OLFM1 KRT9 B3GNT2 HP ATP1B1 RSU1 TWF2 ADGRB2 PCMT1 GPR158 B4GALNT4 TGOLN2 DSC3 PRH1 CANX EFEMP2 DCHS1 RNASE2 MMP17 ST8SIA3 OLFM2 ARSG FOLR2 PCDH7 CNTFR SHISA6 SEMA3G LRIG2 HAPLN4 PLD3 MERTK CD163 DAG1 HBB GINS4 CCL14 APLP1 NUCB1 WBP2 LRP1B ENTPD6 MINPP1 FMOD COL16A1 SERPINA7 COL6A3 NXPH2 AHNAK XXYLT1 MSLN SERPINA6 FBLN1 RFNG MYO7B C1QTNF3 DDX3X FCGRT HIBADH VWF SMOC1 MSN LTBP4 PON3 GLG1 NEU1 LGALS3BP ENDOD1 QSOX1 HABP2 PODN FGL2 TWSG1 THBS1 SOD3 MDGA2 NPY ASGR2 SPON2 CEL PAM DDX24 NME1 CAPG SERPINA10 SLITRK5 LRP11 CNDP1 PCDHGC3 CD33 ICAM2 LFNG EFCAB14 ADIPOQ PTCHD3 NTRK1 EFNA1 GAS6 BMP7 ALCAM COMP COL21A1 EDIL3 EFNB3 CLSTN1 CST6 KRT1 GPC6 TOX2 GSN TPM3 COL5A2 C1QA SEMA6A ERAP2 TXNDC17 CTSA ZP2 SERPINB8 STUB1 APOB UBA6 TUBA1B CTSC BRINP1 PBXIP1 SULF2 SEMA3B CCDC85A RAD23B PTPRF NCAM1 APOC2 OMD VNN1 YWHAB SCG2 CRISP3 ST6GALNAC2 ARFIP1 ENO1 CD58 OLFML1 CNOT12 LOXL3 ADAM28 SELL IMPA1 FCGBP CEMIP INAFM2 WNK1 PEBP1 FABP4 RTN4RL2 SPRING1 DSC1 SCRG1 C1QTNF4 IL18BP MST1 PCOLCE PLXNA1 GALNT10 ALB FAM20A SEMA3E PLXNB3 RTN4RL1 SMPDL3B CD9 LCP1 PLS3 ACYP2 CGREF1 FITM1 GASK1B IDS CNTN4 CNTNAP2 ABHD14B CCER2 MMRN2 GABARAPL1 MELTF PGAM1 TNC FCGR3A EFNB1 APOA4 SST DPT C9 KIT SERPINA1 KRT5 ESYT1 HSPA8 NTRK3 THY1 LINGO3 F2 SCN1B NSG1 CREG1 NDRG4 SLITRK4 SELENOP FAM171A1 CFI CTHRC1 CDH4 LILRA2 PLXNB1 STMN1 IGFBP3 FSTL4 KIAA0319 COLEC12 NPEPPS PDIA4 IGFBP2 SMPD1 TNFRSF10B TNFRSF21 SLC39A12 GALNT1 MDH2 FLRT2 ADM TOR3A RTN4R SYT7 GPC4 NID1 JAG1 GPLD1 PDCD6 SLITRK2 FLNC KRT77 ENO2 HSP90AA1 CNTNAP4 CRYM MXRA7 CHRDL1 CDH22 RGN LRP1 DSG2 DNASE2 TTC39A NRP1 LTA4H PDZD2 SRGN GGT7 ASPH AGTR1 RPL11 LAMA5 CEP192 F13A1 ACOT7 BASP1 FSCN1 CDH18 YWHAG CFB ADAMTS2 OSMR NELL2 GNAS MB BCHE KRT10 FKBP4 WLS PCDHA10 F10 ERAP1 VWC2 FBLN2 SERPINC1 MAN1A2 HAGH LY6H ADA2 DCC DSC2 EVI2A GALNT6 SPOCK1 ELFN2 NUDT5 PLD4 DYNLL1 NPC2 SPOCK3 FLNA ATP1A1 PLIN3 C1QL3 EPHA7 PEBP4 TTR NCAN UBE2N LILRB4 GALNT18 NLGN2 SYT1 MARCO FLRT1 CACHD1 PGBDF GRIA4 SLC35D4 ERBB4 GGH NPTXR QSOX2 ASTN1 GALNT2 YWHAZ GPI F11 PLA2G15 ATP6AP2 GLB1 DBH GALNT16 SERPING1 AEBP1 LSAMP B4GALT1 EIF4G2 CLUH AZGP1 CNTN2 NRXN2 CTSO KRT18 STAB1 HGFAC SLIT1 TIMP1 VPS13A DPP10 VSIG4 SH3BGRL3 HSPB1 TF TGFBR2 PROZ MPZ CTSZ APOA5 HAPLN2 MAN2A2 GPC1 CRMP1 MRC2 LAIR1 TNFSF12 PLXNB2 QPCT VWA1 NXPH1 HEXB PTPRD ROBO2 EPHA10 CFD NRN1 SPINT2 DPP3 APOH PRG4 NID2 NRP2 CAMK2A PLXNA2 SLITRK1 RECK SELENBP1 HEPACAM CDH8 FCGR2A SCN4B MAN2A1 SEMA3A HSPA13 SEC23IP SEMA7A PIGR LRG1 S100A4 DLST AGT CTBS HRNR PTPRM VMO1 CFHR1 IGFBPL1 BLVRB SERPINI1 FBN1 APOA2 SPEN TPR MMP16 DCBLD2 CD55 TAC1 PDGFRA TALDO1 EFNA5 NME2 NAV1 CDH13 ESAM PHOX2B CALY ICAM5 CD276 S100A6 SHH MINDY4B PSMD2 EGFR LAMC3 OLFML3 DBI IGFBP6 GSR RAB8B RNASE1 IGSF1 ACAA2 MANEA CADM1 APOD CNTNAP5 MDN1 SCG3 C8G LAMA2 ACAN NTM SARAF B4GAT1 KCNE5 DNAJC3 SPP1 LHPP POFUT4 C7 MASP2 FAM120B FSTL5 S100A8 ADAM9 PGRMC1 ENPP6 C1QC DIPK1C H2AX MYDGF CA10 GREM1 PAMR1 VIM APOC3 ADRA1A ELN THSD4 CRELD1 CDH7 SHISA7 CFL1 LAMB2 SERPINF2 LRTM2 COL12A1 PLOD1 ALDOA ALDH7A1 CBLN3 LAMB1 TMEM132D RCN2 CPB1 DNER S100A13 CZIB EIF5A MET CAT DCBLD1 CDH20 MASP1 CSF1 NECTIN1 CBLN4 WFIKKN2 STC2 SKP1 FGFR2 CNTNAP3 PDIA3 LAMP1 NHLRC3 CPE C1orf56 GMFB ORM1 ABI3BP AMY2A ANTXR1 LDHA GALNT5 NLGN3 UCHL1 PCSK2 PSMB1 MFN2 ZC4H2 COL4A2 SOD2 SCN2B MGAT3 CBLN1 B3GALNT1 KIAA1549L KLK10 VCAN COL28A1 PFN1 F12 NPDC1 CCN3 PDIA6 COL3A1 NAGLU PTPRG CAMK2B GLDN EXT2 FBLN7 GFRA1 FBLN5 PTPRR C4A RDX B3GAT3 CHST1 PSMA1 BST1 ENPP4 CPXM2 RGMB VASN ACHE CSPG5 ICAM1 CXADR PGM1 MYH9 COL18A1 LMTK2 KNG1 GRN CACNA2D1 PRELP PRSS23 CA4 MCFD2 COL6A1 FGFR3 AK4 NXPH4 TPP1 KRT2 CHST14 SCG5 SAE1 TXN CTSH UNC79 MYOC A1BG NDST1 FAIM2 ITIH3 PGK1 GC PTPRN2 MMP2 PPIA UBR1 ST8SIA4 RPS27A NPPC ATP1B2 CBLN2 SORCS2 MYL1 PTPRK C11orf87 GABARAPL2 IGFBP5 CA2 SLC22A14 LOC102724971 AGA CACNA2D3 APCS IL1RAP SIL1 ITM2B LRPAP1 SEMA6C ADGRG1 MAN1A1 GPM6A RNH1 VGF CPQ NOTCH2 PROC NPNT ANKRD42 SERPINB3 NRCAM SERPIND1 ALDOC CRIP1 ERBB3 PCP4 AASDHPPT QDPR ANPEP CHST6 FGA EPHB6 RNF13 CHRD SPINT1 GOLM2 CD99L2 C1R AMY1A FAT3 PTPRJ ITIH1 LYNX1 TMPRSS5 AMY2B PDGFRB FETUB ABCA2 ACE LSR GLO1 C4B FAM174A PRNP FUCA2 ITIH2 CADM4 DTD1 PCDH17 GAA TGFBR3 CDH5 MPHOSPH10 PRRT3 AGRN CYTL1 TGFBI SLF1 METRN ANG GALC RNASE6 DDR1 PRND FUCA1 LAMA4 NFASC GJA1 SERPINB6 NSF ISLR2 CSTB AK1 MANBA NPTX1 HSP90B1 EDN3 FRZB FTL FAM171B CD84 PRRT2 ECRG4 S100A9 RNASE4 POMGNT1 PAPLN IGSF21 HDHD2 B3GNT9 CTSS CSF2RA SERPINF1 UBE2V2 PLXDC1 F9 PCDH8 SORCS1 COL6A2 LRRC4B DGCR2 PARK7 GDF11 RNASEH2B MRC1 VTN ADGRL2 SF3A1 C8B CLUL1 GNPTG CHIT1 GPR107 EFNB2 CHAD LY96 CD5L MBL2 SECTM1 CETP HBD CELSR2 ADAMTS1 TREM2 GDI1 ABHD14A ADAM23 CDC5L CBR1 MDH1 GFRA2 CLSTN2 AMBP KRT3 DPP7 GCHFR CAMK2G RTTN PEA15 PRDX2 LMAN1 CHI3L1 CLEC3B NDRG2 OTUB1 ENPP2 MMP14 OAF TPBG F5 LDHB BACE1 APOF GAP43 NLGN1 HAVCR2 CC2D2B ZGRF1 C16orf89 ITIH4 ASAH1 PSAT1 MAN1B1 ATRN PHF6 TOP2A IFI30 KRT6C MATN3 SH3BGRL PPP5C HPRT1 ATP6AP1 ANGPTL2 GDI2 LRFN2 C3AR1 NEO1 CALB2 C2 BRWD1 CALB1 CNTN6 C8A SERPINB1 RNF11 PILRA ZNF407 VSTM2A FAM20B DCD CPVL COCH CLIC1 FSTL1 IDH1 MANSC1 SEMA3C CFHR3 DHX30 UBE2L3 L1CAM IGFBP4 HSPA4 MGP POSTN LRRTM2 C1QTNF1 RARRES2 SERPINE2 KRT6B CALU IGLON5 KRT13 TMEM132B COL4A1 TPI1 TFRC CANT1 ADARB1 PENK MLEC DYNLL2 PRDX1 A4GALT DSG1 PCDH10 SELENOM NCSTN LTBP2 OMG CFH TRABD GPR37L1 TMEM59L KLK6 RBP3 PRCP EPPK1 PROS1 CALR NCR3LG1 LPA NPTX2 MGAT5 SLC24A2 HYAL1 C5 CPN1 DMKN FABP5 TMED4 EMILIN3 ATP1A2 RELCH SORT1 LUM TOMM5 CD14 AOC3 SMPDL3A PAPPA2 PPT1 CFAP91 CDH10 BTBD7 NECTIN2 PTPRZ1 C1S MAPT ITIH5 ADGRL3 BLMH LY75 TAC3 GPX3 ADAM10 PTPRN SLC39A6 PIK3IP1 CCK ECM1 CHGB APLP2 APOM MIA GALE IGFBP7 LAIR2 ADAMTS4 SHBG SORCS3 BMS1 SPARC UBQLN1 KRT78 THBS2 RELT APOL1 IGSF8 LYZ MESD PNOC FTH1 CTSD UNC5C TMEM25 FXYD6 CD200 REG3A SCN3B ADAMTS8 CADM2 EIF3A BCAM CD44 LCN2 CHID1 HSPE1 MFGE8 EFNA3 YWHAH NRXN3 SEMA4B LTBP1 BMP1 SAA1 GNS CHL1 ADAMDEC1 SRBD1 THBS4 FGFBP2 FAT2 HLA-C FABP3 AHSG VAPA MANEAL SORL1 NEGR1 NBL1 ANGPTL7 C1QTNF5 ST6GALNAC1 FGB JCHAIN LINGO1 BPNT2 VWA7 HEG1 GALNT7 EFEMP1 MAG ISLR GRB2 PGLYRP2 CXCL12 ICOSLG MANF LTF PPIC BTD NRXN1 HSPG2 MARCKS JAM2 PEPD SNED1 LCAT BCAN CHST15 AP2B1 CRTAC1 A2M ENPP5 PCYOX1 WSCD1 VSTM2B SUSD5 GSTP1 CPD CD59 S100B LIG1 H4C1 COL15A1 PDYN NELL1 UBL4A GLRX DDAH1 PDGFB CXCL16 ADGRB3 NTRK2 CASP14 BGN C3 GPR37 TNR SMOC2 SIRPA LAMP5 SERPINE1 UNC5B LMNA SEMA6B SDCBP PLXDC2 CDH6 SEMA4D DPP6 APOE ADGRL1 IGF2R SFRP4 TYRO3 GALNT13 PCDH19 NAXE KCTD12 HNRNPF MCAM YIPF3 C1QB PROCR SPOCK2 ADAM22 NENF MGAT1 SDC2 PRRG1 COL14A1 NCAM2 VCAM1 CACNA2D2 CYCS RCN1 CLEC11A HYOU1 ADAM11 GANAB GDA PVALB CSMD2 NPTN MYOF MEGF9 NTNG1 GAPDH MIA3 LGMN P4HB PSAP PI16 MIF ARHGDIA IGFALS PYGM RBP4 SUMF2 PKM CD248 SNCG ARMH4 METRNL MXRA8 DCTN1 STT3B TUBB4B GASK1A LRRC4 DLD PCDH9 PODXL2 FAT1 CTSL MXRA5 UFM1 LGALS3 GSTO1

Column: mmc5.xlsx-LCC_ANCOVA_PD-Gene_Names; mmc5.xlsx-LCC_ANCOVA_LRRK2-Gene_Names
Caption: controls in the HBS and one (PRCP) in the LCC cohort (Figure 3A and **Table S4**)  Table S4. ANCOVA and t-test statistics
Genes (1023): CCK RAB4A LINGO3 LAMA5 LRP2 AJAP1 TALDO1 MST1 GPC4 PTPRS THBS1 ECRG4 VNN1 A1BG ORM1 ARSA PCDHGC3 AGA LUM ITM2B PFN1 TXNDC17 PRL CD99L2 NOTCH2 SERPINA3 C2 ABHD14B SLC39A10 CFHR1 CA1 ACYP1 ISLR2 HGFAC ARHGDIB COL6A3 LY96 MMP3 NPTX1 TMEM132B EMILIN1 A2M ITGB2 THBS4 SNED1 LRRC4 OMD QPCT SOD3 RNASE6 C8B LRFN2 MMP17 AGRP GPC6 BCAN SELENOF BMP6 ATP1A2 PEBP4 ATP6AP1 GALNT13 SST WFIKKN2 FKBP4 CLEC11A C1GALT1 OLFML3 MATN3 FAT2 INAFM2 CD74 ATRNL1 CKB LGALS3 CNDP1 CDH9 IGFBP2 NPDC1 CSF1R HSPD1 WDR1 GDF11 SAA4 CCN3 EPDR1 FAM174A FTL KRT1 HP ADM PDGFD QSOX1 EFNB2 SPESP1 GPX3 GSTO1 CALB2 ELFN2 AMBP CD248 OAF NAGLU MSN PROS1 GALC FAH GSS SIL1 VCAM1 DNAJC3 PLBD2 KRT6B ANG CFD IGFBPL1 KCNE5 PPIC MAN1C1 EFNB1 LOXL1 PCDH12 MIA C1QTNF5 CPB2 FAM20B HS6ST3 FN1 YWHAZ SLITRK5 FUT8 GALNT18 LHPP PGAM2 NUDT5 ITIH5 CHST6 CACNA2D3 NOTCH3 PILRA C8G ST6GALNAC1 PTPRJ TCN2 LPL SBSN CSF1 KRT77 CFL1 PTPRD MCFD2 A4GALT GRB2 FSCN1 VGF FBN1 OMG AZGP1 KLKB1 NQO2 CHI3L1 CST3 CDH5 APOC3 SERPINF2 ENPP5 CREG1 BASP1 NSG2 OGN SERPINA5 OLFML1 LAMC1 CNTNAP5 MRC2 COL15A1 MAN1B1 NPPC SUMF2 SNCG OLFML2A CSPG4 LYNX1 C6orf120 ABHD14A YWHAE HRNR NME3 MXRA7 RGN MMRN2 B4GALNT4 CXCL16 ADGRB1 FIBIN PLD3 SELENOP TNFRSF21 CPM GASK1B MAMDC2 LRG1 POMGNT1 CETP PTPRB METRN SPINT2 S100A4 CNTNAP4 TMEM198 HAPLN2 DCN MANEAL GDI1 CLIC1 CNTNAP3 B3GNT9 THSD4 FREM2 CELSR2 GM2A FAM171A1 SORT1 C7 FCGBP CEL TAGLN LRIG2 FKBP1A ACTN4 CNTFR CTSH CTSC COCH PGRMC1 MDH2 KRT19 LAMP1 MMP14 DBH NRXN1 FUCA1 NRN1 C3AR1 FBLN1 LTBP2 PGM1 GASK1A MINPP1 AIF1 SLC5A5 GPR180 AEBP1 ME1 IDUA FTH1 VWA1 SEMA4A GALNT17 RTN4R TGFBI IFI30 TMED9 YWHAG C1QB B4GALNT1 CRABP1 VAPA LYVE1 FABP3 MERTK CEMIP SDF4 SORCS3 NCAM2 C8A TNFRSF12A STAB1 SERPINC1 EPRS1 SMPDL3B GALNT10 SPOCK1 LOC102723407 CLSTN2 CLUL1 RNASET2 TXNDC16 CPB1 NRXN3 ANGPTL2 HYOU1 ITIH4 APOC1 PZP TFRC CLSTN1 PSMA7 HSPB1 SKP1 SELENOM RAN DPT IDS GPR37L1 KNG1 SRGN DLST XXYLT1 ARSG PI16 SPARC PCDHGC5 GPC1 CNR1 LRP1B APOM AK1 RAD23B PTPRR TAFA2 APOB IGFBP1 NXPH2 NT5E GGT7 RGMB STX12 GAPDH GPLD1 SERPINE2 SERPINB3 APOC2 PTPRN FUCA2 SORCS2 CACHD1 GOT1 S100A8 NSG1 PRDX1 ADAM11 NCR3LG1 PXDN CNTNAP2 SLC39A6 ADH1B CHST1 RELT QSOX2 C1QTNF3 RNASE1 SLITRK3 IGFBP7 BPNT2 ANGPTL1 GNAS COX16 GALNT7 PENK SIRPB1 MLEC CD99 MGAT3 CILP SIAE APCS C1GALT1C1 VIM HLA-DRA RTN4RL1 SPON2 ST6GALNAC2 CRYM ST6GALNAC5 ENPP4 NID1 LYZ EFEMP2 PCOLCE PODXL2 LSAMP CLIC4 LRRTM2 C1QTNF4 SPP1 MRC1 F5 EMILIN3 HEXB TPBG GALNT15 COTL1 OTUB1 CALB1 ALDOC PON1 EPHA4 ORM2 GANAB ACP2 B3GAT3 KRT78 IDH1 PCP4 REG1A PMCH SCN4B GABARAPL2 EFNA1 PPP5C DIPK1C ATXN1 IGFBP5 AMY2B PHOX2B PLXNA2 NRCAM COL28A1 CCDC126 ST3GAL1 SEMA3A INAFM1 MGAT2 ADCYAP1 ANXA1 HBD CTSS CRIPTO EFNA5 ANGPTL7 KRT14 ENO1 LDHB ITIH1 MAN2A1 ICAM1 PCSK9 F12 F13B SMPDL3A MAN2A2 EMILIN2 CTSB TNR NPTX2 PLG GALNT2 FSTL4 CTBS SPON1 UBQLN2 CA4 ERAP2 SLITRK6 VSTM2B NCAN CPQ TRHDE BCHE PLXNA1 RTN4RL2 SOD1 CTSZ S100A6 DAG1 CALR CNTN2 LRP1 VASN FRRS1L LBP NXPH3 C11orf87 RELN SPOCK3 HEPACAM LRRC4B PDIA4 HEXA F13A1 COL1A1 ENO2 CRYAB CTSL METRNL PRCP PDGFRB LCAT HPCAL1 LOX PSMB1 CLMP EXTL3 COL6A2 SPOCK2 B3GNT8 TMPRSS5 CFI LAMB2 TXN CBR1 ARHGDIA WBP2 APOA4 RAB8B NLGN2 CTSD PRRT1 SH3BGRL CD14 PPIA CPXM2 FITM1 CNTN1 NXPH4 C1QL3 LRRN1 UQCC4 COMP RNASE2 MGAT5 SPARCL1 PRSS1 DKK3 ACP6 C4B NAGA ACO1 LPA CDH8 ICAM2 HSPA13 BGN C6 ZFPL1 CHGB FABP5 HPX PKM FAM234A SERPINA1 PON3 ESAM MGAT1 IL6ST JAM3 COL6A1 LIFR AGRN CNTN4 CKM GGCT FAM3C DYNLL2 TF PEBP1 HSPG2 SERPINA4 MAN1A1 TMEM132D JCHAIN AHSG FABP4 DSG1 HSPA8 MMP2 DSG2 NTM IGFBP6 MANF UBE2N SERPINB6 HLA-C S100A9 BMP7 HSP90B1 SPRING1 HRG CAPN1 GPR158 STC2 FGA SERPINF1 COL3A1 PRKCSH PSMA6 DCD GPR37 AKR1B1 TIMP1 NCAM1 MATN2 LRTM2 GDI2 KRT2 GJA1 VCAN MELTF KRT9 CHL1 VTN MARCKSL1 MEGF9 SECTM1 CHID1 SHISA7 SERPINI1 ADAMTS1 PROCR GLOD4 MB ST6GAL2 EFNA3 OLFM2 PIK3IP1 HBE1 GSTP1 LGALS1 ADAMTS8 SAA1 CLN5 ALDH1A1 HIBADH TTR CPD PIGR SERPINA7 NSF EXTL2 GLRX ACYP2 CLU ADGRB3 SERPINA10 CFH COL12A1 PDYN CHAD THBS2 MAN2B2 FGB TUBB C1S TRIL KCTD12 NHLRC3 LAMB1 NPEPPS NXPH1 SLITRK4 SFRP4 LRTM1 ERN1 AMY1A MIF LRP11 GALNT16 C1RL ADAM10 CDH22 PLXNB2 MMRN1 TMEM132C PCSK7 LAMA2 RNASE4 GSN CRP CYRIB SHBG ABI3BP SEMA4D NEU1 STMN1 CD109 LYSMD3 FAM20C VSTM2A CAPG IGSF21 HAPLN4 EXT1 GNS APOF CA14 PPIB FGL2 ST8SIA4 PAPPA2 CPVL DDB1 CPXM1 HHIPL1 RFNG SEMA7A KRT5 ANXA5 NUTF2 ITIH2 MASP1 PLXNB1 ADA2 KLK6 PGLYRP2 ENPP6 PLTP GALNT6 CBLN2 SUSD5 SFRP1 CALY VWF SLC38A10 SERPIND1 CFB GLTP SCUBE1 GOLIM4 PRDX4 HLA-DPA1 HBA1 FCGRT FMOD PPT1 SYT1 CHST12 TMSB4X MYOC RIDA SHH WSCD1 HPRT1 OLFM1 ALB DSP CLEC3B FLRT2 EFCAB14 VWC2 CDH15 GALNT1 CPN2 IL18BP MYH9 SELENOW SIRPA LMAN1 ANPEP PCDH1 BLVRB ATP1B2 FAM234B ISLR KRT6C TIMP2 QDPR RNH1 HLA-DRB1 ST3GAL6 PFN2 DTD1 LGALS3BP APOA1 SERPINB1 XYLT1 CYTL1 COL5A2 NDST1 RARRES2 MT3 APOE APLP1 PRDX6 RNF11 POMC PCSK1N DLD LCP1 SCUBE2 GAA TYRO3 LMAN2 DIPK2B TPP1 FAM20A FLRT1 CA10 GALNS NPTXR TMEM132E RBP4 COL1A2 SCN2B CHST10 SGSH NRP1 FCGR3A APOD PCYOX1 BCAM VMO1 CDH2 ECM2 CARTPT F11 UCHL1 F2 CDH4 CSTB PDZD7 IGF2R MBL2 APLP2 MANEA COL5A1 TPPP3 PREP ATOX1 GNPTG PLD4 GFRA2 PGK1 HSPA5 APOC4 NENF DDAH1 SLITRK1 ENPP2 YIPF3 AFM MANSC1 TMEM59L APMAP ST13 BST1 AHNAK ESD CPLX2 CHSY3 MARCKS S100A13 LTBP1 GOT2 KLK10 CNTN6 DNER BLMH HLA-A C9 CYCS HAPLN1 PRELP CA11 ACP1 UBE2V2 NME2 LGI1 CHST3 CDH7 HTRA1 GAL3ST4 SSC5D WIF1 CP P4HB FBLN5 POSTN DPP7 HSPE1 ASPRV1 NEGR1 F10 PGLS C4A PCOLCE2 GFRA1 MAN1A2 SYT2 CADM4 DCC HS6ST1 GALNT5 CHST15 CA3 ADIPOQ GALNT11 FAIM2 CTSO RECK BRINP1 PVALB CAT C1QA SCN3B SCG2 ADAM23 CTSF CBLN1 NKPD1 PDIA3 SDC2 PRNP ICAM5 CRELD1 SEMA3C RCN1 GGH PLOD3 GMFB COL4A1 LOXL3 GLDN ST6GAL1 MESD SPRN MYDGF SEMA3G NPC2 MEGF8 SCG3 SH3BGRL3 PRH1 TWSG1 PRAP1 IGLON5 C5 LTBP4 TSKU B3GALNT1 LRIG1 KIAA1549L CCER2 FAT1 GLA GFAP C4BPA EDN3 TAC3 SCRG1 PLXDC2 LZTS1 LOC102724971 C1QC HBB ST8SIA3 NUCB1 APOH B2M PGAM1 CST6 SORL1 CDH20 CNTN3 SNCB ECM1 GREM1 LAMC3 HSPA9 ACHE C1R APOA2 NRXN2 TRH C3 CD5L DDAH2 MOXD1 DYNLL1 B3GNT7 EIF3G CDH10 B4GALT3 KRT10 H6PD SERPINE1 EFNB3 WFDC1 MGAT4A CLCNKB SYT11 SARAF SOD2 RBP3 ENDOD1 PTGDS CPN1 PITHD1 ALDOA TMSB10 CST4 COLEC12 CBLN4 B4GAT1 PARK7 PLA2G7 CRIP1 RNF13 NPY THY1 TIE1 FGFBP2 GRN MCAM CHST14 KRT3 SELENOS CHGA COL4A2 TNFSF12 PTN MANBA MSTN ERP44 SERPINA6 PLA2G15 S100B GSTT1 CBLN3 PRDX2 CD9 FRZB AGT

Column: mmc5.xlsx-LCC_t_test_LRRK2-T_PG_Genes; mmc3.xlsx-LCC_25_percentile-PG_Genes
Caption: controls in the HBS and one (PRCP) in the LCC cohort (Figure 3A and **Table S4**)  Table S4. ANCOVA and t-test statistics
Genes (1480): C4B ADH1B COL4A1 ADAMTS2 CHST15 ARHGDIA ICAM5 DDAH1 EGFLAM SORT1 FAM20B SELENBP1 LGALS1 CLUL1 SIRPB1 LAMP5 AOAH F13A1 CHST3 CKB HAGH EPHA10 FN1 MASP2 CPLX2 PROZ EFNA3 ATF6B TMEM198 CBLN4 B4GAT1 CLCNKB HRNR HSPD1 PRDX6 KIT NRP1 POMC CLIC4 CEMIP AGT ENO1 AGA PLTP PAPPA2 ART3 SLIT1 EFNB2 RNF13 GASK1B NRXN2 GXYLT1 ATP1A3 CPB1 ERAP2 GAPDH PRL IDH1 PCDH9 CYB5R3 AXL MELTF HBA1 SERPIND1 TXNDC5 C7 CTSC AKR1B1 GOLM2 ADIPOQ VWC2 GC CDH9 GPC1 TMED4 SIL1 MGAT5 CPN2 SERPINB3 SELENOM TMEM132C LRP1 TMSB10 HGFAC POSTN GPR180 CXCL12 ANXA5 ST8SIA4 ACHE SERPINB6 PRRT1 EFNB1 RTTN MGAT3 CRELD1 FZD6 B3GNT7 PEBP4 GALNT6 H6PD GALNT17 MPZ DSC3 CDH18 PTPRZ1 CPAMD8 ENPP4 NELL2 LDHB PSAP BRINP1 TGOLN2 PGK1 NRN1 PCDHA10 IMPA1 IL1RAP EPHA5 DNER SECTM1 SEMA3B FKBP1A ACTN4 ASPRV1 PTPRN2 GGCT ACO1 PDZD7 HSPE1 SDC2 TMED9 IGF2R AQP4 C11orf87 CRTAC1 PLXDC2 REG1A WNT4 RIDA SERPINE1 GLB1 GALE COMP ROBO2 MBL2 GGH C3 C1QTNF4 EXT1 CNTN4 SPRING1 GALNS CD109 SERPINB12 HSP90B1 NME1 LMLN CDH23 CRIPTO NME3 FETUB MMP2 PIGR EDIL3 CLU C1QA PIANP AHNAK PEBP1 CHI3L1 ERAP1 LOXL1 PODXL2 SERPINC1 FAM171A1 ADAMDEC1 SEMA6C DYNLL2 PLOD1 C1S SYT1 EFEMP1 MATN2 CARTPT APMAP SERPINF2 PLA1A TREM2 PRSS23 SPON1 TNC HPCAL1 SMOC1 FAM174A GPR37L1 SCUBE1 COCH CHI3L2 A1BG CBLN2 PRDX4 ENDOD1 NLGN2 CDH8 GPNMB MFGE8 AGRN SCN4B CD163 PTPRM CBLN1 DSG2 ORM1 FBLN2 FBN1 RARRES2 UNC5B PEPD FDPS KCNE5 CTSL PMFBP1 IFI30 NOTCH3 BPNT2 LRFN2 CDH11 GAL3ST4 C1QTNF1 PON2 ADAM23 CP HHIPL1 OLFML3 SHISA5 TNFSF12 ABHD14A SRGN LAMC1 SNED1 SPRN LZTS1 RTBDN CHST10 ASGR2 AMY1A ENPP6 ADAM22 ENTPD6 GPR37 CAMK2B C6orf120 NEO1 NRXN1 HMCN1 PILRA THBS2 ZC4H2 ST3GAL1 FXYD6 NXPH2 SELL KCTD12 CTSB C2 VNN1 UBQLN2 COL3A1 PROS1 EFEMP2 CTSS MIA3 POFUT4 MSN C1QB ESD IGFBP7 PXDN C16orf89 C1GALT1C1 FBLN7 HSPG2 DCC GABARAPL1 FGA HAVCR2 AFM C1RL EMILIN2 HSPB1 LRP8 PGLYRP2 MAPT OSMR P4HB GANAB L1CAM ALCAM CD5L GSS PTPRJ TMEM25 PNOC WDR1 OLFML2A MATN3 TMSB4X IGSF21 TRH HLA-C GDI1 TBCA NDST1 ZP2 ITIH3 ALDH1A1 NID1 ADAMTS16 PGLS KRT9 C1GALT1 UBR4 TMEM132E SPARC S100A8 ADAMTS4 ACP2 C3AR1 SCN3B HLA-DRA YWHAG CALB1 SAA4 TXNDC17 ADGRL3 GRB2 FLNC B3GNT9 ITIH5 CPXM1 TNFRSF12A LFNG CTSO LPL DPP10 SELENOP SLC38A10 PON3 CLSTN3 ADAM9 CD248 PROCR PRG4 PCOLCE2 SYT11 TALDO1 MAN1A1 C8G TMEM130 TMPRSS5 ANGPTL2 ASAH1 ROBO4 MCAM SERPINA4 TIE1 APOC1 LOX FITM1 JAML ATP6AP1 LTBP1 ATRN MAN1B1 NID2 ECM1 HABP2 AHSG SYT2 CDH1 KREMEN1 PLXNB1 CA10 NAGLU APOD WSCD1 FLNB KRT77 COL14A1 PCDH8 LOC102723407 LGALS3 YWHAB TIMP2 STX12 GASK1A ITM2A DDRGK1 SELENOF FAM3A ADAM11 TMEM59L CEL CRP WARS1 MOXD1 MSLN NDRG1 DPP7 PGAM2 PPIB ATP1A2 IGFBP5 CDH20 PCDH10 COL21A1 GFRA1 CSPG4 ANXA2 SDK2 CAT COL1A2 LTBP4 PTK7 TOLLIP PRKAR1A LIFR DGCR2 CILP TPI1 NPEPPS ANTXR1 LAMP1 F10 CFI TTR CSPG5 CST4 NKPD1 FAT1 FLRT1 SPARCL1 ANGPTL1 FAM20C CAPG OLFM2 BST1 SORL1 FAM20A FIBIN ICAM2 MANF RNH1 GOT1 ERN1 SULF2 CPZ LRP1B ACP6 FCN3 GABARAPL2 HK1 SOD1 UCHL1 GNB1 COTL1 FHL1 PRRT2 MARCO CXCL16 NTRK2 FGG CFHR2 FAM234A EGFR BACE1 CD44 PDGFRB MAN2B2 MMP3 NAXE PRELP PRRT3 DKK3 DPP3 LMAN1 PLA2G7 DIPK2B HPR SFRP4 MXRA7 GALC SPINT1 SPP1 VGF ST6GALNAC2 PSMA6 SEZ6 PRNP APCS SLC12A2 SUGT1 LTF ICOSLG CREG1 STX1B FSCN1 C1QTNF5 EPHB6 ALDOA CSTB NQO2 MSTN BSG POMGNT1 NSF LSAMP FBLN1 TF FCGRT SH3BGRL EMILIN1 CD14 NLGN3 ADA2 AMBP EFCAB14 RAN LOXL3 SEMA4D NXPH1 APOM ADGRL1 CAMK2G ADAM15 GMFB CDH10 BID MMP14 DAG1 SEMA3E SHISA6 NTRK3 TYRO3 JAM2 HNRNPD S100B GALNT11 LGI1 HSPA8 NRCAM CD276 HLA-A DCD NECTIN1 PCSK9 MDH2 METRNL PCSK2 KRT78 BDNF LTBP2 MMRN1 ZFPL1 SCG2 PTPRD MANBA KRT14 RTN4R LRIG2 CRYM APOA2 GLTP RNASE2 PCDH12 NCAN CPN1 PHOX2B GPR158 PDGFD MPZL1 FGB KLK10 SEMA6B KRT5 VWF MESD CPA4 KNG1 OSCAR TCN2 MEGF9 GLOD4 MLEC PSMB1 PRH1 FCGR2A MYOC PYCARD GPX3 CDH7 ADAM10 PLS3 IFT74 S100A4 MARCKSL1 ADGRB3 DLD PON1 COL5A2 HRG ATRNL1 PTPRC NECTIN3 SNCG HPRT1 VMO1 ABI3BP ROBO1 PIK3IP1 PBXIP1 NTM EPHA7 COL28A1 SLITRK1 SBSN PVR FUT8 PENK HAPLN4 COL15A1 ADAM28 LRP2 GAP43 CPED1 LSR HS6ST3 RELN OAF COL6A3 NAV1 NT5E ASTN1 CD99 COL6A2 IGSF8 EDN3 NCAM1 ITM2B NUDT5 ANGPTL7 MDGA2 C8B SEC23IP TMEM132D KRT2 CNTN3 TXN F5 GLA VWA7 EPRS1 LYNX1 NUCB1 CFD CD200 TNFRSF21 ST3GAL6 ADGRG1 PLXNA1 ADGRB1 PDCD6 CDH5 BMP1 LHPP CAPN1 C9 UNC5C TRHDE SF3A1 PMCH RGMA PPP5C KLK11 ST6GALNAC5 SEMA6A FLNA LAMB1 NCSTN CNTN5 MMP17 QPCT ATP1B1 TAFA2 RELT CSF1 CADM3 CST6 LILRA2 CALB2 GRN ORM2 CNTN6 NSG1 ST8SIA5 SHBG CDH2 SERPINI1 TSKU SLITRK6 KRT13 COL18A1 NENF B3GNT2 NDRG4 MIF HEPH SELENOS CHGB NTRK1 NEU1 DPYSL2 FGFR2 LILRB4 S100A13 HBB GRP BCHE UBQLN1 DPP6 WFDC1 OMG NETO1 ERP44 SGCE MEGF8 SPESP1 MAG SDK1 CHIT1 HYAL1 THBS1 GLO1 PLXDC1 VIM GALNT2 MERTK FGFR3 S100A6 MFAP4 NPPC RFNG XYLT1 PLD4 SLC1A2 ST8SIA3 LPA PTPRS B4GALT3 HSPA9 THBS4 FMOD MAMDC2 ELN UBE2V2 PCDHGC5 CETP SLC5A5 CD33 NXPH3 SMPDL3B PFN2 SFRP1 LY75 F9 PI16 LAMP2 CASP8 VCAM1 CA14 APOC2 ALPL ARMH4 STMN1 GSTT1 YWHAZ B2M PGRMC1 SCN1B STMN3 TXNDC16 ENPP5 AIF1 TPPP3 ITGB1 CYTL1 CAP2 CHGA CALR POFUT2 JCHAIN PARK7 JPT1 ASPH PCDHGC3 NPDC1 CST3 CCDC126 LBP PRDX3 ST6GAL2 CCK SARAF NIF3L1 CD59 NOTCH2 FRZB SST LUM CPD CALY PCDH17 B4GALT2 HLA-B CDH22 CYCS DMKN TRIL LRRC4 GLRX PSME1 RNASE6 ISLR2 COL12A1 PCP4 CTSA MAN2B1 SCRG1 PLXNB2 WBP2 RNASE1 MDH1 GFRA2 RDX CPVL FTH1 CHRDL1 GREM1 CLSTN1 BLMH SLC3A2 ABCA2 MARCKS FAT2 CNTFR UGGT1 ARSA EXTL3 MANEAL SEMA7A MDGA1 TENM1 NSG2 DCBLD1 LIPA PITHD1 BMP6 ISLR TOR1AIP1 PCSK7 SLC39A12 IDS PCDHAC2 GDA PTPRB PRDX2 GALNT13 RGMB TARS1 PCDH19 CNDP1 OMD ADGRL2 SERPING1 HIBADH CLMP F11 NUTF2 LDHA UQCC4 B3GALNT1 LAMB2 TPBG BGN HAPLN1 SYT7 PROC DCN DDAH2 NAGA SERPINB1 SEMA3A GGT7 MAN1A2 SPOCK1 KLK6 DYNLL1 ANG HSP90AA1 ATXN1 PTPRG GAS6 OGN LCP1 LCAT ESYT1 B4GALT1 ERBB4 CADM2 DTD1 CHID1 DIPK1C DSP PREP LNPEP RAB4A TNR PPT1 PPIC HTRA1 RNASE4 YIPF3 AMPH ST6GALNAC1 KIAA1549L FHAD1 MASP1 SNCB LYSMD3 IGFALS SLC24A2 CD99L2 SORCS3 RAD23B EMILIN3 INAFM2 MAN2A1 GOT2 MGP ABHD14B DCBLD2 FUCA2 GPLD1 IGFBPL1 MGAT4A GLDN IDUA TFRC SQSTM1 RCN1 KLKB1 THY1 LGMN KRT6C HLA-DPA1 LY6H SLC39A10 MAN1C1 FTL ADAMTSL3 ARSG PALM FAIM2 ADAMTSL4 PTN IGFBP4 NPNT PLOD3 A4GALT SERPINA1 CA11 TKT INAFM1 NRP2 HEG1 BST2 OTUB1 RTN4RL1 QSOX1 MGAT1 SKP1 TIMP1 MET IGSF1 PTPRT ADCYAP1 FREM2 C6 SMPDL3A ALB SDF4 LAMA2 AMY2B AEBP1 FSTL1 SIAE GALNT10 KRT1 CA3 PCMT1 CYRIB GM2A ST6GAL1 RBP4 MXRA8 LINGO3 GOLIM4 CNTNAP3 PDIA6 APOC4 GALNT7 B3GNT8 CA1 CLEC11A FABP3 SORCS2 CHRD CCER2 NPY DPT GLG1 KRT6B CRABP1 SCUBE2 GALNT15 KRT80 SCG5 UNC5D CHST12 SUMF2 GRIA4 FAM3C FGL2 CHSY3 PZP ANXA1 SMOC2 DSC2 NELL1 OPCML DSG1 CHAD SEZ6L2 MYDGF ATP1A1 APOH DLST APOE PRRG1 TAFA5 GAA SLITRK2 LCN2 B4GALNT4 PGAM1 RNF11 HYOU1 TGFBR2 CNTNAP4 CHST6 UBE2N CAMK2A SHISA7 CFL1 NPTX2 DNAJC3 PSAT1 TGFBR3 PDGFRA CHST1 SLC39A6 HDHD2 GFAP HEPACAM PPIA PTPRN APOL1 CRISP3 MT3 SMPD1 PCSK1N LY96 CNTN1 ATP1B2 LAMC3 SPINT2 EFNB3 WFIKKN2 F13B EXTL2 CKM HBD MAN2A2 S100A9 HBE1 KIAA0319 LRRN1 BCAN ACE CGREF1 VIP CELSR2 GDI2 HSPA5 CTSZ STC2 CTHRC1 LYZ ADGRB2 SHH C1QL3 CRYAB PCDH7 QSOX2 C1QC SEMA3F NPC2 CRIP1 ALDOC TPP1 MGAT2 ENPP2 BTD CBR1 FSTL5 DBI TAGLN TMEM132B CMPK1 ERBB3 KRT10 DDB1 MINPP1 PCOLCE KIAA0319L NPTN CPE PRCP ATP6AP2 ELFN2 MCFD2 DDR1 ITIH4 APLP2 SH3BGRL3 NLGN1 CUTA IGFBP6 QDPR BCAM CD55 C1QTNF3 GPM6A GALNT5 SCG3 ACYP1 GSR SCN2B TAC3 IL6ST FAM234B LINGO1 COL6A1 TNXB SOD2 CADM4 APP GOLM1 FKBP4 BNC2 CANX EPHA4 ACVR1B SOD3 ADAMTS8 ITIH1 ESAM CFB SPON2 LRP11 SGSH NRXN3 MST1 PTPRK CAMK2D PDGFA NCAM2 HSPA13 COLEC12 PLA2G15 LYVE1 PTPRU SPOCK3 SEZ6L PAM CSF1R RBP3 PRDX1 ADM PRDX5 CXADR EIF5A CLN5 CPB2 AP2B1 AJAP1 CLSTN2 PCSK1 CCN3 CACHD1 EIF3G ACP1 GALNT18 F2 GPC4 LAMA5 PKM SLITRK5 DBH SIRPA GALNT16 COX16 EFNA1 FUCA1 UBE2L3 NCR3LG1 ADAM17 CPXM2 RECK CPM APOA1 NHLRC3 FGFBP2 MYH9 CDH6 HPX MANEA ECRG4 SERPINA3 ME1 B4GALNT1 FLRT2 TUBB IGFBP1 CNTNAP2 NXPH4 VWA1 PCDH1 IGF2 GSN BLVRB SERPINA7 CFHR1 ECM2 HAPLN2 MMRN2 GJA1 TGFBI PAMR1 HEXB ST13 EPDR1 ENO2 AGRP FCGBP CHST14 F12 SEMA3G OLFML1 FABP4 IL18BP PTPRR FSTL4 EXT2 FABP5 SERPINA10 PAPLN HS6ST1 PLEKHB1 COL5A1 MRC2 COL1A1 ACYP2 SELENOW RGN MRC1 ADAMTS1 NECTIN2 PTGDS GNS VSTM2A LAIR1 ANPEP GSTP1 KITLG APOF FGFR1 PVALB EFNA5 CFH NBL1 AK1 RAB8B PODN BMP5 COL16A1 PTPRF APOB RTN4RL2 LRTM2 PRKCSH C5 CD9 DNASE2 CTSH NTNG1 WLS AZGP1 NME2 PDIA4 CD84 PCYOX1 CNR1 FAH SERPINE2 GSTM2 SERPINA6 ATOX1 GPI GALNT1 LGALS3BP ITIH2 SLITRK4 CCL14 RCN2 FBLN5 NICOL1 AARS1 NPTXR DSC1 GRIA2 STAB1 LRRC4B KRT19 PRSS1 CNTN2 PKD1 C4BPA PDYN KRT3 CDH4 GNPTG NPTX1 SDCBP PLXNA2 NFASC METRN APLP1 SAA1 WIF1 CFHR3 NDRG2 CHL1 LMAN2 GPC6 BASP1 PRAP1 AOC3 PLD3 SUSD5 SEMA4B ICAM1 IGFBP3 C8A SSC5D ITGB2 GSTO1 SERPINF1 CACNA2D2 MIA LRG1 PTMA IGFBP2 B3GAT3 JAM3 MYL6 GBA1 CPQ APOA4 PEA15 CD74 PDGFB CA4 VAPA ACAN CLIC1 PSMA7 MANSC1 RUNDC3A TMEM132A ARHGDIB MGRN1 CADM1 C4A MB XXYLT1 VTN PLG TWSG1 LAMA4 LRTM1 VCAN PLXNB3 SPOCK2 HP TAC1 HLA-DRB1 APOC3 A2M ANGPTL4 COL4A2 LOC102724971 CLEC3B CACNA2D3 CANT1 LRIG1 PGM1 BMP7 SEMA6D RNASET2 FCGR3A SERPINA5 C1R SEMA3C CBLN3 IGLON5 PDIA3 VASN YWHAE SLITRK3 FRRS1L PLBD2 MOG VLDLR DNM1 JAG1 VSIG4 HEXA CALU NUCB2 CACNA2D1 GDF11 OLFM1 CTBS THSD4 SORCS1 LAYN PFN1 CNTNAP5 CSF2RA SEMA4A VSTM2B CDH15 CDH13 LRRTM2 GNAS CTSF NEGR1 CTSD
